Paper: PMC11603253
Source: Rummagene, which extracts columns of genes from supplementary tables. Genes are given as human symbols even where the study used another organism, and not in the table's order.

Column: ao4c07014.nxml-Table_2-gene
Genes (5): ACACA, CDK1, FASN, GAPDH, SREBF1
